Paper: PMC6085510
Gene lists read by software from the paper's tables and supplementary files (Rummagene). Names were converted to human gene symbols, whatever the organism studied; row order is not kept.

Column: mmc10.xlsx-TableS2-HGNC_symbol
Caption: were taken as candidate exons for differential AS events in CRC progression (Fig. 6a, **Table S2**)  Table S2Candidate exons with differential AS events between SW480 and SW620 cells
Genes (247): ABHD6 ABLIM1 ABTB3 ACD ACP6 ACSF2 ACSS1 ACSS2 ACTN4 ACTR1B ADGRG2 ADM AGPAT3 AHI1 AIG1 AK4 AKNAD1 AKR1B1 AKR1C3 ALDH18A1 ALDH1A3 AMPD2 AMPD3 ANO7 ANXA1 ANXA6 AOC1 AQP3 ARHGAP45 ARHGAP8 ARMCX6 ASAP1 ATP1A3 ATP9B AUTS2 BCL11A BMP7 BTBD6 C9orf152 CAB39L CADM1 CADPS2 CALB1 CAMK2D CASP4 CAV1 CBLB CCND2 CCNI CD22 CD4 CD44 CD74 CDH23 CDHR3 CHST10 CHST11 CHTF18 CIAO2B CIB2 CKLF-CMTM1 CKMT2 CMTM3 COL9A3 CRABP2 CSK CTNND1 CUTA CYBRD1 DCLK1 DDX39B DGKA DIPK2A DMAC2 DNAH14 DPEP1 DPP10 DPYSL3 EDAR EFEMP2 EGFR EPAS1 EPB41L4A EPHB4 ERBB3 ETV1 FABP3 FGFBP2 FGFR2 FILIP1L FN1 FOS FOXP1 FOXP2 FXYD3 GABARAPL1 GALNT6 GALNT7 GBP3 GLI3 GRIK2 GSTM4 GULP1 GYG2 HDX HGD HMGN5 HNF1A HNF4A IGF2BP3 IGFBP3 IGSF9B IKBKB INPP4B IQCH IQGAP2 KCNAB2 KCNIP3 KCNN4 KHDRBS3 KIAA1217 KIF21A KLF7 KLK7 LAMB2 LARGE2 LCK LGR5 LIMCH1 LMNA LOXL2 LPCAT2 LRRTM1 MAD1L1 MAPKAPK5 MATCAP1 METTL9 MFNG MIB2 MIGA2 MKRN1 MLPH MME MT1F MTUS1 MYB NAE1 NCAM1 NDRG1 NELL2 NIBAN1 NOS2 NR4A2 NRG2 NRP2 NSMF NT5DC4 NTM OSBP2 P2RX4 PAX6 PCDH19 PCMT1 PDLIM3 PDS5A PEG10 PFAS PHLDB2 PIR PLAUR PLOD2 PMP22 PPP1R2 PROM1 PSMB9 PSMD2 PTCH1 PTGR1 PTK2B PYCR2 RAB43 RAB6B RAC2 RADX RAPGEF3 RBP1 RCC2 RHCE RHOH RIN3 RNF167 RNF8 ROBO1 S100A6 SATB2 SDCBP2 SDK1 SELPLG SEPTIN4 SGK2 SLC12A9 SLC43A3 SLC4A8 SLC7A8 SLIT1 SORBS1 SOX5 SPARC SPATS2L SPON2 SSBP2 ST3GAL1 ST6GALNAC2 STON2 STXBP1 SWI5 TAF9B TBC1D4 TCF7 TEX261 THNSL2 TIMP2 TJP1 TLE4 TMC4 TNFRSF9 TP53I11 TRIP6 TTC7A TWF2 UBE2V2 UGT1A6 USH1C VIPR1 VSIG1 WDR59 WFDC3 WHRN WIPF1 ZAP70 ZBED3 ZDHHC1 ZDHHC20 ZMYND11 ZNF385A ZNF462 ZNF706

Column: mmc10.xlsx-TableS2-Ensembl_gene_ID
Caption: were taken as candidate exons for differential AS events in CRC progression (Fig. 6a, **Table S2**)  Table S2Candidate exons with differential AS events between SW480 and SW620 cells
Genes (245): ABHD6 ABLIM1 ABTB3 ACD ACP6 ACSF2 ACSS1 ACSS2 ACTN4 ACTR1B ADGRG2 ADM AGPAT3 AHI1 AIG1 AK4 AKNAD1 AKR1B1 AKR1C1 ALDH18A1 ALDH1A3 AMPD2 AMPD3 ANO7 ANXA1 ANXA6 AOC1 AQP3 ARHGAP45 ARHGAP8 ARMCX6 ASAP1 ATP1A3 ATP9B AUTS2 BCL11A BMP7 BTBD6 C9orf152 CAB39L CADM1 CADPS2 CALB1 CAMK2D CASP4 CAV1 CBLB CCND2 CCNI CD22 CD4 CD44 CD74 CDH23 CDHR3 CHST10 CHST11 CHTF18 CIAO2B CIB2 CKLF CKMT2 CMTM3 COL9A3 CRABP2 CSK CTNND1 CUTA CYBRD1 DCLK1 DDX39B DGKA DIPK2A DMAC2 DNAH14 DPEP1 DPP10 DPYSL3 EDAR EFEMP2 EGFR EIF2B5 EPAS1 EPB41L4A EPHB4 ERBB3 ETV1 FABP3 FGFR2 FILIP1L FN1 FOS FOXP1 FOXP2 FXYD3 GABARAPL1 GALNT6 GALNT7 GBP3 GLI3 GRIK2 GSTM4 GULP1 GYG2 HDX HGD HMGN5 HNF1A HNF4A IGF2BP3 IGFBP3 IGSF9B IKBKB INPP4B IQCH IQGAP2 KCNAB2 KCNIP3 KCNN4 KHDRBS3 KIAA1217 KIF21A KLF7 KLK7 LAMB2 LARGE2 LCK LGR5 LIMCH1 LMNA LOXL2 LPCAT2 LRRTM1 MAD1L1 MAPKAPK5 MATCAP1 METTL9 MFNG MIB2 MIGA2 MKRN1 MLPH MME MT1F MTUS1 MYB NAE1 NCAM1 NDRG1 NELL2 NIBAN1 NOS2 NR4A2 NRG2 NRP2 NSMF NT5DC4 NTM OSBP2 P2RX4 PAX6 PCDH19 PCMT1 PDLIM3 PDS5A PEG10 PFAS PHLDB2 PIR PLAUR PLOD2 PMP22 PPP1R2 PROM1 PSMB9 PTCH1 PTGR1 PTK2B PYCR2 RAB43 RAB6B RAC2 RADX RAPGEF3 RBP1 RCC2 RHCE RHOH RIN3 RNF167 RNF8 ROBO1 S100A6 SATB2 SDCBP2 SDK1 SELPLG SEPTIN4 SGK2 SLC12A9 SLC43A3 SLC4A8 SLC7A8 SLIT1 SORBS1 SOX5 SPARC SPATS2L SPON2 SSBP2 ST3GAL1 ST6GALNAC2 STON2 STXBP1 SWI5 TAF9B TBC1D4 TCF7 TEX261 THNSL2 TIMP2 TJP1 TLE4 TMC4 TNFRSF9 TP53I11 TRIP6 TTC7A UBE2V2 UGT1A6 USH1C VIPR1 VSIG1 WDR59 WFDC3 WHRN WIPF1 ZAP70 ZBED3 ZDHHC1 ZDHHC20 ZMYND11 ZNF385A ZNF462 ZNF706
